Gene lists read by software from the paper's tables and supplementary files (Rummagene). Names were converted to human gene symbols, whatever the organism studied; row order is not kept.

Genes (200): ACTB, ACTG1, ACTN1, ACTN4, AKT1, AKT2, AKT3, ARHGAP35, ARHGAP5, BAD, BCAR1, BCL2, BIRC2, BIRC3, BRAF, BUB1B-PAK6, CAPN2, CAV1, CAV2, CAV3, CCND1, CCND2, CCND3, CDC42, CHAD, COL1A2, COL2A1, COL4A1, COL4A2, COL4A3, COL4A4, COL4A5, COL4A6, COL6A1, COL6A2, COL6A3, COL6A5, COL6A6, COL9A1, COL9A2, COL9A3, COMP, CRK, CRKL, CTNNB1, DIAPH1, DOCK1, EGF, EGFR, ELK1, ERBB2, FLNA, FLNB, FLNC, FLT1, FLT4, FN1, FYN, GRB2, GSK3B, HGF, HRAS, IBSP, IGF1, IGF1R, ILK, ITGA1, ITGA10, ITGA11, ITGA2, ITGA2B, ITGA3, ITGA4, ITGA5, ITGA6, ITGA7, ITGA8, ITGA9, ITGAV, ITGB1, ITGB3, ITGB4, ITGB5, ITGB6, ITGB7, ITGB8, JUN, KDR, LAMA1, LAMA2, LAMA3, LAMA4, LAMA5, LAMB1, LAMB2, LAMB3, LAMB4, LAMC1, LAMC2, LAMC3, MAP2K1, MAPK1, MAPK10, MAPK3, MAPK8, MAPK9, MET, MYL10, MYL11, MYL12A, MYL12B, MYL2, MYL5, MYL7, MYL9, MYLK, MYLK2, MYLK3, MYLK4, PAK1, PAK2, PAK3, PAK4, PAK5, PAK6, PARVA, PARVB, PARVG, PDGFA, PDGFB, PDGFC, PDGFD, PDGFRA, PDGFRB, PDPK1, PGF, PIK3CA, PIK3CB, PIK3CD, PIK3R1, PIK3R2, PIK3R3, PIP5K1A, PIP5K1B, PIP5K1C, PPP1CA, PPP1CB, PPP1CC, PPP1R12A, PPP1R12B, PPP1R12C, PRKCA, PRKCB, PRKCG, PTEN, PTK2, PXN, RAC1, RAC2, RAC3, RAF1, RAP1A, RAP1B, RAPGEF1, RASGRF1, RELN, RHOA, ROCK1, ROCK2, SHC1, SHC2, SHC3, SHC4, SOS1, SOS2, SPP1, SRC, THBS1, THBS2, THBS3, THBS4, TLN1, TLN2, TNC, TNN, TNR, TNXB, VASP, VAV1, VAV2, VAV3, VCL, VEGFA, VEGFB, VEGFC, VEGFD, VTN, VWF, XIAP, ZYX
Column: CTM2-11-e578-s001.xlsx-Focal_adhesion-COL1A1
Caption: TableS3  Click here for additional data file

Genes (111): AKT1, AKT2, AKT3, ATF2, ATF4, ATF6B, BAG4, BCL3, BIRC2, BIRC3, CASP10, CASP3, CASP7, CASP8, CCL2, CCL20, CCL5, CEBPB, CFLAR, CHUK, CREB1, CREB3, CREB3L1, CREB3L2, CREB3L3, CREB3L4, CREB5, CSF1, CSF2, CX3CL1, CXCL1, CXCL10, CXCL2, CXCL3, CXCL5, CXCL6, DAB2IP, DNM1L, EDN1, FADD, FAS, FOS, ICAM1, IFNB1, IKBKB, IKBKG, IL15, IL18R1, IL1B, IL6, IRF1, ITCH, JAG1, JUN, JUNB, LIF, LTA, MAP2K1, MAP2K3, MAP2K4, MAP2K6, MAP2K7, MAP3K14, MAP3K5, MAP3K7, MAP3K8, MAPK1, MAPK10, MAPK11, MAPK12, MAPK13, MAPK14, MAPK3, MAPK8, MAPK9, MLKL, MMP14, MMP3, MMP9, NFKB1, NFKBIA, NOD2, PGAM5, PIK3CA, PIK3CB, PIK3CD, PIK3R1, PIK3R2, PIK3R3, PTGS2, RELA, RIPK1, RIPK3, RPS6KA4, RPS6KA5, SELE, SOCS3, TAB1, TAB2, TAB3, TNFAIP3, TNFRSF1A, TNFRSF1B, TRADD, TRAF1, TRAF2, TRAF3, TRAF5, VCAM1, VEGFC, VEGFD
Column: CTM2-11-e578-s001.xlsx-TNF_signaling_pathway-TNF
Caption: TableS3  Click here for additional data file

Genes (218): ABCC4, ACOX1, ACOX3, ADCY1, ADCY10, ADCY2, ADCY3, ADCY4, ADCY5, ADCY6, ADCY7, ADCY8, ADCY9, ADCYAP1R1, ADORA1, ADORA2A, ADRB1, ADRB2, AFDN, AKT1, AKT2, AKT3, AMH, ARAP3, ATP1A1, ATP1A2, ATP1A3, ATP1A4, ATP1B1, ATP1B2, ATP1B3, ATP1B4, ATP2A1, ATP2A2, ATP2A3, ATP2B1, ATP2B2, ATP2B3, ATP2B4, BAD, BDNF, BRAF, CACNA1C, CACNA1D, CACNA1F, CACNA1S, CALM1, CALM2, CALM3, CALML3, CALML4, CALML5, CALML6, CAMK2A, CAMK2B, CAMK2D, CAMK2G, CAMK4, CFTR, CGA, CHRM1, CHRM2, CNGA1, CNGA2, CNGA3, CNGA4, CNGB1, CNGB3, CREB1, CREB3, CREB3L1, CREB3L2, CREB3L3, CREB3L4, CREB5, CREBBP, CRH, CRHR1, CRHR2, DRD1, DRD2, DRD5, EDN1, EDN2, EDN3, EDNRA, EP300, F2R, FFAR2, FOS, FSHB, FSHR, FXYD1, FXYD2, GABBR1, GABBR2, GCG, GHRL, GHSR, GIP, GIPR, GLI1, GLI3, GLP1R, GNAI1, GNAI2, GNAI3, GNAS, GPR119, GRIA1, GRIA2, GRIA3, GRIA4, GRIN1, GRIN2A, GRIN2B, GRIN2C, GRIN2D, GRIN3A, GRIN3B, HCAR1, HCAR2, HCAR3, HCN2, HCN4, HHIP, HTR1A, HTR1B, HTR1D, HTR1E, HTR1F, HTR4, HTR6, JUN, LHB, LHCGR, LIPE, MAP2K1, MAP2K2, MAPK1, MAPK10, MAPK3, MAPK8, MAPK9, MC2R, MYL9, NFATC1, NFKB1, NFKBIA, NPPA, NPR1, NPY, NPY1R, ORAI1, OXT, OXTR, PAK1, PDE10A, PDE3A, PDE3B, PDE4A, PDE4B, PDE4C, PDE4D, PIK3CA, PIK3CB, PIK3CD, PIK3R1, PIK3R2, PIK3R3, PLCE1, PLD1, PLD2, PLN, POMC, PPARA, PPP1CA, PPP1CB, PPP1CC, PPP1R12A, PPP1R1B, PRKACA, PRKACB, PRKACG, PTCH1, PTGER2, PTGER3, RAC1, RAC2, RAC3, RAF1, RAP1A, RAP1B, RAPGEF3, RAPGEF4, RELA, RHOA, ROCK1, ROCK2, RRAS, RRAS2, RYR2, SLC9A1, SOX9, SST, SSTR1, SSTR2, SSTR5, SUCNR1, TIAM1, TNNI3, TSHB, TSHR, VAV1, VAV2, VAV3, VIP, VIPR2
Column: CTM2-11-e578-s001.xlsx-CAMP_signaling_pathway-ADCYAP1
Caption: TableS3  Click here for additional data file

Genes (209): ACTB, ACTG1, ADCY1, ADCY2, ADCY3, ADCY4, ADCY5, ADCY6, ADCY7, ADCY8, ADCY9, ADORA2A, ADORA2B, AFDN, AKT1, AKT2, AKT3, ANGPT1, ANGPT2, ANGPT4, APBB1IP, ARAP3, BCAR1, BRAF, CALM1, CALM2, CALM3, CALML3, CALML4, CALML5, CALML6, CDC42, CDH1, CNR1, CRK, CRKL, CSF1, CSF1R, CTNNB1, CTNND1, DOCK4, DRD2, EFNA1, EFNA2, EFNA3, EFNA4, EFNA5, EGF, EGFR, ENAH, EPHA2, EVL, F2R, F2RL3, FARP2, FGF1, FGF10, FGF16, FGF17, FGF18, FGF19, FGF2, FGF20, FGF21, FGF22, FGF23, FGF3, FGF4, FGF5, FGF6, FGF7, FGF8, FGF9, FGFR1, FGFR2, FGFR3, FGFR4, FLT1, FLT4, FPR1, FYB1, GNAI1, GNAI2, GNAI3, GNAO1, GNAQ, GNAS, GRIN1, GRIN2A, GRIN2B, HGF, HRAS, ID1, IGF1, IGF1R, INS, INSR, ITGA2B, ITGAL, ITGAM, ITGB1, ITGB2, ITGB3, KDR, KIT, KITLG, KRAS, KRIT1, LAT, LCP2, LPAR1, LPAR2, LPAR3, LPAR4, LPAR5, MAGI1, MAGI2, MAGI3, MAP2K1, MAP2K2, MAP2K3, MAP2K6, MAPK1, MAPK11, MAPK12, MAPK13, MAPK14, MAPK3, MET, MRAS, NGF, NGFR, NRAS, P2RY1, PARD3, PARD6A, PARD6B, PARD6G, PDGFA, PDGFB, PDGFC, PDGFD, PDGFRA, PDGFRB, PFN1, PFN2, PFN3, PFN4, PGF, PIK3CA, PIK3CB, PIK3CD, PIK3R1, PIK3R2, PIK3R3, PLCB1, PLCB2, PLCB3, PLCB4, PLCE1, PLCG1, PRKCA, PRKCB, PRKCG, PRKCI, PRKCZ, PRKD1, PRKD2, PRKD3, RAC1, RAC2, RAC3, RAF1, RALA, RALB, RALGDS, RAP1B, RAP1GAP, RAPGEF1, RAPGEF2, RAPGEF3, RAPGEF4, RAPGEF5, RAPGEF6, RASGRP2, RASGRP3, RASSF5, RGS14, RHOA, RRAS, SIPA1, SIPA1L1, SIPA1L2, SIPA1L3, SKAP1, SRC, TEK, THBS1, TIAM1, TLN1, TLN2, VASP, VAV1, VAV2, VAV3, VEGFA, VEGFB, VEGFC, VEGFD
Column: CTM2-11-e578-s001.xlsx-Rap1_signaling_pathway-RAP1A
Caption: TableS3  Click here for additional data file

Genes (70): ACP1, ACTB, ACTG1, ACTN1, ACTN4, AFDN, BAIAP2, CDC42, CDH1, CREBBP, CSNK2A1, CSNK2A2, CSNK2A3, CSNK2B, CTNNA1, CTNNA2, CTNNA3, CTNNB1, CTNND1, EGFR, EP300, ERBB2, FARP2, FER, FGFR1, FYN, IGF1R, INSR, IQGAP1, LEF1, LMO7, MAP3K7, MAPK1, MAPK3, MET, NECTIN2, NECTIN3, NECTIN4, NLK, PARD3, PTPN1, PTPN6, PTPRB, PTPRF, PTPRJ, PTPRM, RAC1, RAC2, RAC3, RHOA, SMAD3, SMAD4, SNAI1, SNAI2, SORBS1, SRC, SSX2IP, TCF7, TCF7L1, TCF7L2, TGFBR1, TGFBR2, TJP1, VCL, WAS, WASF1, WASF2, WASF3, WASL, YES1
Column: CTM2-11-e578-s001.xlsx-Adherens_junction-NECTIN1
Caption: TableS3  Click here for additional data file

Genes (87): ADCY1, ADCY2, ADCY3, ADCY4, ADCY5, ADCY6, ADCY7, ADCY8, ADCY9, ADRB1, CDK1, CSNK1D, DRD1, DRD2, EGF, EGFR, GJD2, GNA11, GNAI1, GNAI2, GNAI3, GNAQ, GNAS, GRB2, GRM1, GRM5, GUCY1A1, GUCY1A2, GUCY1B1, HRAS, HTR2A, HTR2B, HTR2C, ITPR1, ITPR2, ITPR3, KRAS, LPAR1, MAP2K1, MAP2K2, MAP2K5, MAP3K2, MAPK1, MAPK3, MAPK7, NRAS, PDGFA, PDGFB, PDGFC, PDGFD, PDGFRA, PDGFRB, PLCB1, PLCB2, PLCB3, PLCB4, PRKACA, PRKACB, PRKACG, PRKCA, PRKCB, PRKCG, PRKG1, PRKG2, RAF1, SOS1, SOS2, SRC, TJP1, TUBA1A, TUBA1B, TUBA1C, TUBA3C, TUBA3D, TUBA3E, TUBA4A, TUBA8, TUBAL3, TUBB, TUBB1, TUBB2A, TUBB2B, TUBB3, TUBB4A, TUBB4B, TUBB6, TUBB8
Column: CTM2-11-e578-s001.xlsx-Gap_junction-GJA1
Caption: TableS3  Click here for additional data file

Genes (201): ACTB, ACTG1, AKT1, AKT2, AKT3, ANK1, ANK2, ANK3, ARAF, ARHGEF1, ARHGEF12, BRAF, CAMK2A, CAMK2B, CAMK2D, CAMK2G, CASP3, CAV1, CAV2, CAV3, CBL, CCND1, CD63, CDC42, CDKN1A, COL1A1, COL1A2, CTNNB1, CTSL, CTTN, DCN, DDX5, DROSHA, EGFR, EIF4B, ELK1, ERBB2, ERBB3, ERBB4, ESR1, EZR, FAS, FASLG, FGF2, FGFR1, FLNA, FLNB, FLNC, FN1, FRS2, FZD1, FZD10, FZD2, FZD3, FZD4, FZD5, FZD6, FZD7, FZD8, FZD9, GAB1, GPC1, GPC3, GRB2, HBEGF, HCLS1, HGF, HIF1A, HOXD10, HPSE, HPSE2, HRAS, HSPB2, HSPG2, IGF1, IGF1R, IGF2, IHH, IL12B, IQGAP1, ITGA2, ITGA5, ITGAV, ITGB1, ITGB3, ITGB5, ITPR1, ITPR2, ITPR3, KDR, KRAS, LUM, MAP2K1, MAP2K2, MAPK1, MAPK11, MAPK12, MAPK13, MAPK14, MAPK3, MDM2, MET, MMP2, MMP9, MRAS, MSN, MTOR, MYC, NANOG, NANOGP8, NRAS, NUDT16L1, PAK1, PDCD4, PDPK1, PIK3CA, PIK3CB, PIK3CD, PIK3R1, PIK3R2, PIK3R3, PLAU, PLAUR, PLCE1, PLCG1, PLCG2, PPP1CA, PPP1CB, PPP1CC, PPP1R12A, PPP1R12B, PPP1R12C, PRKACA, PRKACB, PRKACG, PRKCA, PRKCB, PRKCG, PTCH1, PTK2, PTPN11, PTPN6, PXN, RAC1, RAF1, RDX, RHOA, ROCK1, ROCK2, RPS6, RPS6KB1, RPS6KB2, RRAS, RRAS2, SDC1, SDC2, SDC4, SHH, SLC9A1, SMAD2, SMO, SOS1, SOS2, SRC, STAT3, TFAP4, TGFB1, TGFB2, THBS1, TIAM1, TIMP3, TLR2, TLR4, TNF, TP53, TWIST1, TWIST2, VAV1, VAV2, VAV3, VEGFA, VTN, WNT1, WNT10A, WNT10B, WNT11, WNT16, WNT2, WNT2B, WNT3, WNT3A, WNT4, WNT5A, WNT5B, WNT6, WNT7A, WNT7B, WNT8A, WNT8B, WNT9A, WNT9B
Column: CTM2-11-e578-s001.xlsx-Proteoglycans_in_cancer-CD44
Caption: TableS3  Click here for additional data file

Genes (89): ACE, ACTB, ACTC1, ACTG1, AGT, ATP2A1, ATP2A2, ATP2A3, CACNA1C, CACNA1D, CACNA1F, CACNA1S, CACNA2D1, CACNA2D2, CACNA2D3, CACNA2D4, CACNB1, CACNB2, CACNB3, CACNB4, CACNG1, CACNG2, CACNG3, CACNG4, CACNG5, CACNG6, CACNG7, CACNG8, DAG1, DES, DMD, EDN1, EMD, IGF1, IL6, ITGA10, ITGA11, ITGA2, ITGA2B, ITGA3, ITGA4, ITGA5, ITGA6, ITGA7, ITGA8, ITGA9, ITGAV, ITGB1, ITGB3, ITGB4, ITGB5, ITGB6, ITGB7, ITGB8, LAMA1, LAMA2, LMNA, MYBPC3, MYH6, MYH7, MYL2, MYL3, PRKAA1, PRKAA2, PRKAB1, PRKAB2, PRKAG1, PRKAG2, PRKAG3, RYR2, SGCA, SGCB, SGCD, SGCG, SLC8A1, SLC8A2, SLC8A3, TGFB1, TGFB2, TGFB3, TNF, TNNC1, TNNI3, TNNT2, TPM1, TPM2, TPM3, TPM4, TTN
Column: CTM2-11-e578-s001.xlsx-cardiomyopathy-ITGA1
Caption: TableS3  Click here for additional data file

Genes (135): ACTB, ACTG1, AIFM1, AKT1, AKT2, AKT3, APAF1, ATF4, ATM, BAD, BAK1, BAX, BBC3, BCL2, BCL2A1, BCL2L1, BCL2L11, BID, BIRC2, BIRC3, BIRC5, CAPN1, CAPN2, CASP10, CASP12, CASP2, CASP3, CASP6, CASP7, CASP8, CASP9, CFLAR, CHUK, CSF2RB, CTSB, CTSC, CTSD, CTSF, CTSH, CTSK, CTSL, CTSO, CTSS, CTSV, CTSW, CTSZ, CYCS, DAB2IP, DAXX, DDIT3, DFFA, DFFB, DIABLO, EIF2AK3, EIF2S1, ENDOG, ERN1, FADD, FAS, FASLG, FOS, GADD45A, GADD45B, GADD45G, GZMB, HRAS, HRK, HTRA2, IKBKB, IKBKG, IL3, IL3RA, ITPR1, ITPR2, ITPR3, JUN, KRAS, LMNA, LMNB1, LMNB2, MAP2K1, MAP2K2, MAP3K14, MAP3K5, MAPK1, MAPK10, MAPK3, MAPK8, MAPK9, MCL1, NFKB1, NFKBIA, NGF, NRAS, NTRK1, PARP1, PARP2, PARP3, PARP4, PDPK1, PIDD1, PIK3CA, PIK3CB, PIK3CD, PIK3R1, PIK3R2, PIK3R3, PMAIP1, PRF1, PTPN13, RAF1, RELA, RIPK1, SEPTIN4, SPTA1, SPTAN1, TNF, TNFRSF10A, TNFRSF10B, TNFRSF1A, TP53, TP53AIP1, TRADD, TRAF1, TRAF2, TUBA1A, TUBA1B, TUBA1C, TUBA3C, TUBA3D, TUBA3E, TUBA4A, TUBA8, TUBAL3, XIAP
Column: CTM2-11-e578-s001.xlsx-apoptosis-TNFSF10
Caption: TableS3  Click here for additional data file

Genes (191): AFF1, ARNT2, ASPSCR1, ATF1, ATM, BAIAP3, BAK1, BAX, BCL11B, BCL2A1, BCL2L1, BCL6, BIRC2, BIRC3, BMI1, BMP2K, CCNA1, CCNA2, CCND2, CCNT1, CCNT2, CD14, CD40, CD86, CDK14, CDK9, CDKN1A, CDKN1B, CDKN2C, CEBPA, CEBPB, CEBPE, COMMD3-BMI1, CSF1R, CSF2, CXCL8, DDB2, DDIT3, DDX5, DEFA1, DEFA1B, DEFA3, DEFA4, DEFA5, DEFA6, DOT1L, DUSP6, ELANE, ELK4, ERG, ETV1, ETV4, ETV5, ETV6, ETV7, EWSR1, EYA1, FCGR1A, FEV, FLI1, FLT1, FLT3, FOXO1, FUS, FUT8, GADD45A, GADD45B, GADD45G, GRIA3, GZMB, H3-3A, H3-3B, H3-4, H3-5, H3C1, H3C10, H3C11, H3C12, H3C13, H3C14, H3C15, H3C2, H3C3, H3C4, H3C6, H3C7, H3C8, HDAC1, HDAC2, HHEX, HMGA2, HOXA10, HOXA11, HOXA9, HPGD, ID2, IGF1, IGF1R, IGFBP3, IGH, IL1R2, IL2RB, IL3, IL6, ITGAM, ITGB7, JMJD1C, JUP, KDM6A, KLF3, KMT2A, LDB1, LMO2, LYL1, MAF, MAX, MDM2, MEF2C, MEIS1, MEN1, MET, MITF, MLF1, MLLT1, MLLT3, MMP3, MMP9, MPO, MYC, MYCN, NCOR1, NFKB1, NFKBIZ, NGFR, NR4A3, NSD2, NTRK1, NUPR1, PAX3, PAX5, PAX7, PAX8, PBX1, PBX3, PDGFA, PER2, PLAT, PLAU, PML, POLK, PPARG, PRCC, PROM1, PTCRA, PTK2, RARA, REL, RELA, RUNX1T1, RUNX2, RXRA, RXRB, RXRG, SIN3A, SIX1, SIX4, SLC45A3, SMAD1, SP1, SPI1, SPINT1, SS18, SSX1, SSX2, SSX2B, SUPT3H, TAF15, TCF3, TFE3, TGFBR2, TLX1, TLX3, TMPRSS2, TP53, TRAF1, TSPAN7, WNT16, WT1, ZBTB16, ZBTB17, ZEB1
Column: CTM2-11-e578-s001.xlsx-transcription_misregulation-RUNX1
Caption: TableS3  Click here for additional data file

Genes (69): AKT1, AKT2, AKT3, EGFR, ERBB2, FGFR1, FGFR2, FGFR3, FLT3, G6PD, GCK, GLS, GLS2, HIF1A, HK1, HK2, HK3, HKDC1, HRAS, IDH1, IDH2, KIT, KRAS, LDHA, LDHAL6A, LDHAL6B, LDHB, LDHC, MAP2K1, MAP2K2, MAPK1, MAPK3, MET, MTOR, MYC, NRAS, NTRK1, NTRK3, PDGFRA, PDGFRB, PDHA1, PDHA2, PDHB, PDK1, PFKL, PFKM, PFKP, PGAM1, PGAM2, PGAM4, PIK3CA, PIK3CB, PIK3CD, PIK3R1, PIK3R2, PIK3R3, PKM, PTEN, RAF1, RET, SCO2, SIRT3, SIRT6, SLC16A3, SLC1A5, SLC2A2, SLC7A5, TIGAR, TP53
Column: CTM2-11-e578-s001.xlsx-central_carbon-SLC2A1
Caption: TableS3  Click here for additional data file

Genes (294): ACKR3, ACKR4, ACVR1, ACVR1B, ACVR1C, ACVR2A, ACVR2B, ACVRL1, AMH, AMHR2, BMP10, BMP15, BMP2, BMP3, BMP4, BMP5, BMP6, BMP7, BMP8A, BMP8B, BMPR1A, BMPR1B, BMPR2, CCL11, CCL13, CCL14, CCL15, CCL16, CCL17, CCL18, CCL19, CCL2, CCL20, CCL21, CCL22, CCL23, CCL24, CCL25, CCL26, CCL27, CCL28, CCL3, CCL3L1, CCL3L3, CCL4, CCL4L1, CCL4L2, CCL5, CCL7, CCL8, CCR1, CCR10, CCR2, CCR3, CCR4, CCR5, CCR6, CCR7, CCR8, CCR9, CD27, CD4, CD40, CD40LG, CD70, CLCF1, CNTF, CNTFR, CRLF2, CSF1, CSF1R, CSF2, CSF2RA, CSF2RB, CSF3, CSF3R, CSH1, CSH2, CTF1, CX3CL1, CX3CR1, CXCL1, CXCL10, CXCL11, CXCL12, CXCL13, CXCL14, CXCL16, CXCL17, CXCL2, CXCL3, CXCL5, CXCL6, CXCL8, CXCL9, CXCR1, CXCR2, CXCR3, CXCR4, CXCR5, CXCR6, EBI3, EDA, EDA2R, EDAR, EPO, EPOR, FAS, FASLG, GDF1, GDF10, GDF11, GDF15, GDF2, GDF3, GDF5, GDF6, GDF7, GDF9, GH1, GH2, GHR, IFNA1, IFNA10, IFNA13, IFNA14, IFNA16, IFNA17, IFNA2, IFNA21, IFNA4, IFNA5, IFNA6, IFNA7, IFNA8, IFNAR1, IFNAR2, IFNB1, IFNE, IFNG, IFNGR1, IFNGR2, IFNK, IFNL1, IFNL2, IFNL3, IFNLR1, IFNW1, IL10, IL10RA, IL10RB, IL11, IL11RA, IL12A, IL12B, IL12RB1, IL12RB2, IL13, IL13RA1, IL13RA2, IL15, IL15RA, IL16, IL17A, IL17B, IL17C, IL17D, IL17F, IL17RA, IL17RB, IL17RC, IL17RE, IL18, IL18R1, IL18RAP, IL19, IL1A, IL1B, IL1R1, IL1R2, IL1RAP, IL1RN, IL2, IL20, IL20RA, IL20RB, IL21, IL21R, IL22, IL22RA1, IL23A, IL23R, IL24, IL25, IL26, IL27, IL27RA, IL2RA, IL2RB, IL2RG, IL3, IL31, IL31RA, IL32, IL33, IL33R, IL34, IL36A, IL36B, IL36G, IL36R, IL36RN, IL37, IL38, IL3RA, IL4, IL4R, IL5, IL5RA, IL6, IL6R, IL6ST, IL7, IL7R, IL9, IL9R, INHA, INHBA, INHBB, INHBC, INHBE, LEP, LEPR, LIF, LIFR, LTA, LTB, LTBR, MPL, MSTN, NGF, NGFR, NODAL, OSM, OSMR, PF4, PF4V1, PPBP, PRL, PRLR, RELT, TGFB1, TGFB2, TGFB3, TGFBR1, TGFBR2, THPO, TNF, TNFRSF10A, TNFRSF10B, TNFRSF10C, TNFRSF10D, TNFRSF11A, TNFRSF11B, TNFRSF12A, TNFRSF13B, TNFRSF13C, TNFRSF14, TNFRSF17, TNFRSF18, TNFRSF19, TNFRSF1A, TNFRSF1B, TNFRSF21, TNFRSF25, TNFRSF4, TNFRSF6B, TNFRSF8, TNFRSF9, TNFSF10, TNFSF11, TNFSF12, TNFSF13, TNFSF13B, TNFSF14, TNFSF15, TNFSF18, TNFSF4, TNFSF8, TNFSF9, TSLP, XCL1, XCL2, XCR1
Column: CTM2-11-e578-s001.xlsx-cytokine-CCL1
Caption: TableS3  Click here for additional data file

Genes (102): ACE2, ATP1A1, ATP1A2, ATP1A3, ATP1A4, ATP1B1, ATP1B2, ATP1B3, ATP1B4, CELA2A, CELA2B, CELA3A, CELA3B, COL10A1, COL11A1, COL11A2, COL12A1, COL13A1, COL14A1, COL15A1, COL16A1, COL17A1, COL18A1, COL19A1, COL1A1, COL1A2, COL20A1, COL21A1, COL22A1, COL23A1, COL24A1, COL25A1, COL26A1, COL27A1, COL28A1, COL2A1, COL3A1, COL4A1, COL4A2, COL4A3, COL4A4, COL4A5, COL4A6, COL5A1, COL5A2, COL5A3, COL6A1, COL6A2, COL6A3, COL6A5, COL6A6, COL7A1, COL8A1, COL8A2, COL9A1, COL9A2, COL9A3, CPA1, CPA2, CPA3, CPB1, CPB2, CTRB1, CTRB2, CTRL, DPP4, ELN, FXYD2, KCNE3, KCNJ13, KCNK5, KCNN4, KCNQ1, MEP1A, MEP1B, MME, PGA3, PGA4, PRCP, PRSS1, PRSS2, PRSS3, SLC15A1, SLC16A10, SLC1A1, SLC1A5, SLC36A1, SLC36A2, SLC36A3, SLC36A4, SLC38A2, SLC3A1, SLC3A2, SLC6A19, SLC7A7, SLC7A8, SLC7A9, SLC8A1, SLC8A2, SLC8A3, SLC9A3, XPNPEP2
Column: CTM2-11-e578-s001.xlsx-protein_degradation-PGA5
Caption: TableS3  Click here for additional data file

Genes (105): ADCY1, ADCY2, ADCY3, ADCY4, ADCY5, ADCY6, ADCY7, ADCY8, ADCY9, AKAP13, ARAF, ARHGEF1, ARHGEF11, ARRB1, ARRB2, ATF2, ATF4, ATF6B, BCL2, BGLAP, BRAF, CDKN1A, CREB1, CREB3, CREB3L1, CREB3L2, CREB3L3, CREB3L4, CREB5, CYP24A1, CYP27B1, EGFR, EGR1, FGF23, FGFR1, FOS, GATA3, GCM1, GCM2, GNA11, GNA12, GNA13, GNAI1, GNAI2, GNAI3, GNAQ, GNAS, HBEGF, ITPR1, ITPR2, ITPR3, JUND, KL, LRP5, LRP6, MAFB, MAP2K1, MAPK1, MAPK3, MEF2A, MEF2C, MEF2D, MMP13, MMP14, MMP15, MMP16, MMP17, MMP24, MMP25, NACA, NHERF1, NR4A2, PDE4A, PDE4B, PDE4C, PDE4D, PLCB1, PLCB2, PLCB3, PLCB4, PLD1, PLD2, PRKACA, PRKACB, PRKACG, PRKCA, PRKCB, PRKCG, PTH, PTH1R, PTHLH, RAF1, RHOA, RUNX2, RXRA, RXRB, RXRG, SLC34A1, SLC34A2, SLC34A3, SOST, SP1, TNFSF11, TRPV5, VDR
Column: CTM2-11-e578-s001.xlsx-Parathyroid_hormone_synthesis-CASR
Caption: TableS3  Click here for additional data file

Genes (170): AMFR, ATF4, ATF6, ATF6B, ATXN3, ATXN3L, BAG1, BAG2, BAK1, BAX, BCAP31, BCL2, CALR, CANX, CAPN1, CAPN2, CASP12, CKAP4, CRYAA, CRYAB, CUL1, DAD1, DDIT3, DDOST, DERL1, DERL2, DERL3, DNAJA1, DNAJA2, DNAJB1, DNAJB11, DNAJB12, DNAJB2, DNAJC1, DNAJC10, DNAJC3, DNAJC5, DNAJC5B, DNAJC5G, EDEM1, EDEM2, EDEM3, EIF2AK1, EIF2AK2, EIF2AK3, EIF2AK4, EIF2S1, ERLEC1, ERN1, ERO1A, ERO1B, ERP29, FBXO2, FBXO6, GANAB, HERPUD1, HSP90AA1, HSP90AB1, HSP90B1, HSPA1A, HSPA1B, HSPA1L, HSPA2, HSPA4L, HSPA5, HSPA6, HSPA8, HSPBP1, HSPH1, HYOU1, LMAN1, LMAN1L, LMAN2, LOC102724652, MAN1A1, MAN1A2, MAN1B1, MAN1C1, MAP2K7, MAP3K5, MAPK10, MAPK8, MAPK9, MARCHF6, MBTPS1, MBTPS2, MMP24-AS1-EDEM2, MOGS, NFE2L2, NGLY1, NPLOC4, NSFL1C, OS9, P4HB, PDIA3, PDIA4, PDIA6, PLAA, PPP1R15A, PREB, PRKCSH, PRKN, RAD23A, RAD23B, RBX1, RNF185, RNF5, RPN1, RPN2, RRBP1, SAR1A, SAR1B, SEC13, SEC23A, SEC23B, SEC24A, SEC24B, SEC24C, SEC24D, SEC31A, SEC31B, SEC61A2, SEC61B, SEC61G, SEC62, SEC63, SEL1L, SEL1L2, SELENOS, SIL1, SKP1, SSR1, SSR2, SSR3, SSR4, STT3A, STT3B, STUB1, SVIP, SYVN1, TRAF2, TRAM1, TRAM1L1, TUSC3, TXNDC5, UBE2D1, UBE2D2, UBE2D3, UBE2D4, UBE2G1, UBE2G2, UBE2J1, UBE2J2, UBE4B, UBQLN1, UBQLN2, UBQLN3, UBQLN4, UBXN1, UBXN2A, UBXN4, UBXN6, UBXN8, UFD1, UGGT1, UGGT2, VCP, WFS1, XBP1, YOD1
Column: CTM2-11-e578-s001.xlsx-ATF6-SEC61A1
Caption: TableS3  Click here for additional data file

Genes (147): ALCAM, CADM1, CADM3, CD2, CD22, CD226, CD274, CD276, CD28, CD34, CD4, CD40, CD40LG, CD6, CD80, CD86, CD8A, CD8B, CD8B2, CD99, CD99L2, CDH1, CDH15, CDH2, CDH3, CDH4, CDH5, CLDN1, CLDN10, CLDN11, CLDN14, CLDN15, CLDN16, CLDN17, CLDN18, CLDN19, CLDN2, CLDN20, CLDN22, CLDN23, CLDN24, CLDN25, CLDN3, CLDN34, CLDN4, CLDN5, CLDN6, CLDN7, CLDN8, CLDN9, CNTN1, CNTN2, CNTNAP1, CNTNAP2, CTLA4, ESAM, F11R, GLG1, HLA-A, HLA-B, HLA-C, HLA-DMA, HLA-DMB, HLA-DOA, HLA-DOB, HLA-DPA1, HLA-DPB1, HLA-DQA1, HLA-DQA2, HLA-DQB1, HLA-DRA, HLA-DRB1, HLA-DRB3, HLA-DRB4, HLA-DRB5, HLA-E, HLA-F, HLA-G, ICAM1, ICAM2, ICAM3, ICOS, ICOSLG, IGSF11, ITGA4, ITGA6, ITGA8, ITGA9, ITGAL, ITGAM, ITGAV, ITGB1, ITGB2, ITGB7, ITGB8, JAM2, JAM3, L1CAM, LRRC4, LRRC4B, LRRC4C, MADCAM1, MAG, MPZ, MPZL1, NCAM1, NCAM2, NECTIN1, NECTIN2, NECTIN3, NEGR1, NEO1, NFASC, NLGN1, NLGN2, NLGN3, NLGN4X, NLGN4Y, NRCAM, NRXN1, NRXN2, NRXN3, NTNG1, NTNG2, OCLN, PDCD1, PDCD1LG2, PECAM1, PTPRC, PTPRF, PTPRM, PVR, SDC1, SDC2, SDC3, SDC4, SELE, SELL, SELP, SELPLG, SIGLEC1, SPN, TIGIT, VCAM1, VCAN, VSIR, VTCN1
Column: CTM2-11-e578-s001.xlsx-adhesion_molecules-CD58
Caption: TableS3  Click here for additional data file

Genes (60): AKR1C3, ALOX12, ALOX12B, ALOX15, ALOX15B, ALOX5, CBR1, CBR3, CYP2B6, CYP2C19, CYP2C8, CYP2C9, CYP2E1, CYP2J2, CYP2U1, CYP4F2, CYP4F3, CYP4F8, EPHX2, GGT1, GGT5, GPX1, GPX2, GPX3, GPX5, GPX6, GPX7, GPX8, HPGDS, JMJD7-PLA2G4B, LTA4H, LTC4S, PLA2G12A, PLA2G12B, PLA2G1B, PLA2G2A, PLA2G2C, PLA2G2D, PLA2G2E, PLA2G2F, PLA2G3, PLA2G4A, PLA2G4B, PLA2G4C, PLA2G4D, PLA2G4E, PLA2G4F, PLA2G5, PLA2G6, PLAAT3, PLB1, PRXL2B, PTGDS, PTGES, PTGES2, PTGES3, PTGIS, PTGS1, PTGS2, TBXAS1
Column: CTM2-11-e578-s001.xlsx-Arachidonic_acid_metabolism-PLA2G10
Caption: TableS3  Click here for additional data file

Genes (38): AGXT, AGXT2, ALAS1, ALAS2, ALDH7A1, AMT, AOC2, AOC3, BHMT, BPGM, CBS, CHDH, CTH, DAO, DLD, DMGDH, GAMT, GATM, GCAT, GCSH, GLDC, GLYCTK, GNMT, GRHPR, MAOA, MAOB, PGAM1, PGAM2, PGAM4, PHGDH, PIPOX, PSAT1, PSPH, SARDH, SDS, SDSL, SHMT1, SRR
Column: CTM2-11-e578-s001.xlsx-amino-SHMT2
Caption: TableS3  Click here for additional data file

Paper: PMC8567035 (part 2 of 2)
